Paper: PMC9013807
Source: Rummagene, which extracts columns of genes from supplementary tables. Genes are given as human symbols even where the study used another organism, and not in the table's order.

Column: fped-10-796702.nxml--Primer
Caption: growth factor receptor-b (PDGFRB), kidney injury marker desmin (DES), and podocyte marker synaptopodin (SYNPO) (**Table 1**)  Quantitative PCR primersTNFAIL10DESTGFBPDGFBPDGFRBSYNPO
Genes (7): TGFB1, PDGFB, PDGFRB, DES, SYNPO, IL10, TNF
